Paper: PMC3033338
Gene lists read by software from the paper's tables and supplementary files (Rummagene). Names were converted to human gene symbols, whatever the organism studied; row order is not kept.

Column: 1758-2946-3-3.nxml--Data_set
Caption: in this study, the jCompoundMapper encodings are competitive. The findings are summarized in Table **6**  Comparison with Literature Results on Sutherland Data SetsACEACHEBZRCOX2DHFRGPBTHERMTHR
Genes (5): ACE, ACHE, DHFR, GYPB, MT-CO2
